Paper: PMC7381343
Gene lists read by software from the paper's tables and supplementary files (Rummagene). Names were converted to human gene symbols, whatever the organism studied; row order is not kept.

Column: Table_2.XLSX-Table_S2-Table_S2_Verification_of_previous_published_predictors_for_LGG_survival_in_OSlgg
Caption: have predictive values in OSlgg, which was consistent with previous reports (Table 2 and **Table S2**)  Verification of previous published predictors for LGG survival in OSlgg  Click here for additional data file
Genes (76): ARHGAP24, ARID1A, BMP4, CCL20, CCNA2, CCR6, CDC25B, CHEK2, CHI3L1, CHRM1, CKAP2, CPEB1, CPEB4, CRK, CRP, CTNNB1, DCC, DLG2, ERAP1, EZH2, FOXC2, FOXO3, FTL, GABRD, GRIN1, HDAC3, HLA-G, HOXD4, HTR2A, IGF2BP3, IL6, KCNJ3, KCNJ9, KIF14, KPNA2, MACC1, MCM2, MDK, MMP14, MMP19, MSH6, MT1E, NFE2L2, NFKB1, NFKBIA, NKIRAS1, NRP2, NUSAP1, PAX3, PDGFRA, PDGFRB, PEBP4, PECAM1, POSTN, PPM1D, PROM1, PTN, PXN, RAB34, RBPJ, SEMA3G, SHOX2, SOX9, SQSTM1, STC1, TEAD2, TERT, TFRC, TNC, TPX2, TUBA1B, UBE2C, UBE2S, VEGFC, VIM, YAP1

Column: Table_2.XLSX-Table_S2-Unnamed_1
Genes (58): BMP4, CCL20, CCR6, CDC25B, CHEK2, CHI3L1, CHRM1, CKAP2, CPEB1, CPEB4, CRK, DCC, DLG2, EZH2, FOXC2, GABRD, GRIN1, HDAC3, HLA-G, HOXD4, HTR2A, IGF2BP3, IL6, KCNJ3, KCNJ9, KIF14, KPNA2, MACC1, MDK, MMP14, MSH6, MT1E, NFKB1, NFKBIA, NRP2, NUSAP1, PAX3, PDGFRB, PEBP4, PECAM1, POSTN, PPM1D, PROM1, PTN, RAB34, RBPJ, SEMA3G, SHOX2, SOX9, TEAD2, TERT, TPX2, TUBA1B, UBE2C, UBE2S, VEGFC, VIM, YAP1

Column: fonc-10-01097.nxml--Gene_symbol
Caption: the 86 biomarkers have predictive values in OSlgg, which was consistent with previous reports (**Table 2**)  Verification of previously reported LGG prognostic predictors in OSlggN-cadherinEGFRIDH1VEGFAnestinsurvivinPCNAKi-67p27
Genes (9): BIRC5, CDH2, CDKN1B, EGFR, IDH1, MKI67, NES, PCNA, VEGFA

Column: fonc-10-01097.nxml--Biomarker_name
Genes (5): EGFR, IDH1, NES, PCNA, VEGFA
